Paper: PMC9768415
Source: Rummagene, which extracts columns of genes from supplementary tables. Genes are given as human symbols even where the study used another organism, and not in the table's order.

Column: main.nxml--Marker
Caption: sample with 100 μL of stromal cell cocktail mix 1, made in FACS buffer (**Table 1**)  Stromal cell antibody mix 1 (See key resources table for information about clone and supplier)CD45Ter119CD31PodoplaninCD140aCD157CD21/35CD106CD146Ly6CMAdCAM-1
Genes (6): BST1, MADCAM1, MCAM, PECAM1, PTPRC, VCAM1
